Source: Rummagene, which extracts columns of genes from supplementary tables. Genes are given as human symbols even where the study used another organism, and not in the table's order.

Genes (26): BARD1, CNR2, COL14A1, IKBKE, XRCC1, RPS6KA2, GEN1, GTF2H1, HLA-C, CDH23, COL1A2, RPS6KA1, MAP3K1, SMC6, VCAN, ANXA2, MMP2, COL6A5, COL27A1, TRIM5, ITGA1, HLA-B, HLA-DQB1, ITGAL, HSPG2, TNFRSF10A
Column: v1.xml-Table_2-cGenes

Genes (23): TNFRSF10A, HLA-C, BARD1, COL27A1, TRIM5, HSPG2, VCAN, IKBKE, GTF2H1, MAP3K1, XRCC1, CDH23, CNR2, RPS6KA2, MMP2, COL6A5, COL1A2, ITGA1, HLA-DQB1, ITGAL, COL14A1, ANXA2, RPS6KA1
Column: v1.xml-Table_3-Genes

Genes (15): MAP3K1, HSPG2, GEN1, TNFRSF10A, CNR2, VCAN, BARD1, HLA-DQB1, RPS6KA2, COL6A5, IKBKE, HLA-C, HLA-B, ITGA1, MMP2
Column: v1.xml-Table_4-Genes

Paper: PMC8232062
